Paper: PMC11885582
Source: Rummagene, which extracts columns of genes from supplementary tables. Genes are given as human symbols even where the study used another organism, and not in the table's order.

Column: 41598_2025_Article_91303.nxml-Table_2-Unnamed_0
Genes (11): MIA PPARG ALDH1A2 COL2A1 CYP26B1 RUNX2 SOX9 COL1A1 SERPINA1 ALDH1A3 ALPL
